Paper: PMC12528569
Gene lists read by software from the paper's tables and supplementary files (Rummagene). Names were converted to human gene symbols, whatever the organism studied; row order is not kept.

Column: 12672_2025_3713_MOESM1_ESM.docx-0-Gene_name
Genes (5): ALOX12 CA9 EMP1 GAPDH PIM1
